Gene lists read by software from the paper's tables and supplementary files (Rummagene). Names were converted to human gene symbols, whatever the organism studied; row order is not kept.

Genes (15): ANKRD22 BATF2 C1QB C1QC DHRS9 DUSP3 GAS6 GBP1 GBP5 GBP6 IFITM3 SEPTIN4 SERPING1 SMARCD3 STAT1
Column: 41598_2024_Article_77164.nxml-Table_1-Gene

Genes (15): ACTB ARG1 BATF2 C1QB DHX29 DUSP3 FCGR1A GAS6 GBP5 GBP6 INTS13 KLF2 NEMF PTPRC ZNF296
Column: 41598_2024_Article_77164.nxml-Table_2-Gene_Target

Genes (16): ACTB ARG1 BATF2 C1QB DHX29 DUSP3 FCGR1A GAS6 GBP5 GBP6 INTS13 KLF2 NEMF PTPRC SEPTIN4 ZNF296
Column: 41598_2024_Article_77164.nxml-Table_4-Gene_Marker

Genes (15): ARG1 BATF2 C1QB DHX29 DUSP3 FCGR1A GAS6 GBP5 GBP6 INTS13 KLF2 NEMF PTPRC SEPTIN4 ZNF296
Column: 41598_2024_77164_MOESM1_ESM.docx-1-Gene

Genes (17): ACTB ARG1 B2M C1QB DHX29 DUSP3 FCGR1A GAPDH GAS6 GBP5 GBP6 INTS13 KLF2 NEMF PTPRC SEPTIN4 ZNF296
Column: 41598_2024_77164_MOESM1_ESM.docx-2-Oligo_Name

Genes (15): ACTB ARG1 C1QB DHX29 DUSP3 FCGR1A GAS6 GBP5 GBP6 INTS13 KLF2 NEMF PTPRC SEPTIN4 ZNF296
Column: 41598_2024_77164_MOESM1_ESM.docx-3-Gene_Target

Paper: PMC11541504
